Paper: PMC5403766
Gene lists read by software from the paper's tables and supplementary files (Rummagene). Names were converted to human gene symbols, whatever the organism studied; row order is not kept.

Column: mmc2.xlsx-zscores_3-Gene_names
Caption: Supplementary Data
Genes (50): A1BG, AFM, ALB, APCS, APOA2, APOA5, APOC2, APOC4, APOF, APOL1, APOM, ATP5F1A, BPIFA1, BPIFB1, BTD, CAMP, CANX, CAPZB, CD14, GC, HLA-A, HP, HSP90AB1, IGLL1, IHH, LACC1, LCAT, LMAN2, LRG1, MASP1, ORM1, P4HB, PCSK9, PDIA4, PPFIA3, RAB7A, RELN, RGN, SAA1, SAA4, SCGB3A1, SCGB3A2, SDR42E1, SERPINA1, SERPINB2, STX7, TF, TKT, TRIM29, VWF
